Paper: PMC11660083
Gene lists read by software from the paper's tables and supplementary files (Rummagene). Names were converted to human gene symbols, whatever the organism studied; row order is not kept.

Column: ENE-32-e70003.nxml-TABLE_1-Underlying_Genes_with_pathogenic_variants
Genes (12): CAPN1, SPG7, SPAST, SPG11, KIF5A, WASHC5, ATL1, UBAP1, UBQLN2, REEP1, AP4B1, REEP2
